Paper: PMC12239711
Gene lists read by software from the paper's tables and supplementary files (Rummagene). Names were converted to human gene symbols, whatever the organism studied; row order is not kept.

Column: v1.xml-TABLE_IV-Abbr
Genes (10): MAGI2, CNTNAP2, DAB1, NRXN3, WWOX, MACROD2, NAV2, PCDH15, KAZN, CNTN5
